Paper: PMC9289740
Source: Rummagene, which extracts columns of genes from supplementary tables. Genes are given as human symbols even where the study used another organism, and not in the table's order.

Column: Table_2.doc-0-FADS2
Caption: Database v7.2 (MSigDB). The screening yielded 309 genes related to fatty acid metabolism ( **Supplementary Table 2**)  309 fatty acid metabolism-related genes were obtained from previous studies and GSEA  Click here for additional data file
Genes (307): AADAT ABCC1 ABCD1 ACAA1 ACAA2 ACACA ACACB ACAD10 ACAD11 ACADL ACADM ACADS ACADSB ACADVL ACAT1 ACAT2 ACBD4 ACBD5 ACBD6 ACBD7 ACLY ACO2 ACOT1 ACOT11 ACOT12 ACOT13 ACOT2 ACOT4 ACOT6 ACOT7 ACOT8 ACOT9 ACOX1 ACOX2 ACOX3 ACOXL ACSBG1 ACSBG2 ACSF2 ACSF3 ACSL1 ACSL3 ACSL4 ACSL5 ACSL6 ACSM3 ACSM6 ACSS1 ADH1A ADH1B ADH1C ADH4 ADH5 ADH6 ADH7 ADIPOR2 ADSL AKR1C3 ALAD ALDH1A1 ALDH1B1 ALDH2 ALDH3A1 ALDH3A2 ALDH7A1 ALDH9A1 ALDOA ALOX12 ALOX12B ALOX15 ALOX15B ALOX5 ALOX5AP ALOXE3 AMACR AOC3 APEX1 AQP7 AUH AWAT1 BCKDHB BLVRA BMPR1B BPHL CA2 CA4 CA6 CBR1 CBR3 CBR4 CD1D CD36 CEL CIDEA CPOX CPT1A CPT1B CPT1C CPT2 CRAT CROT CRYZ CYP1A1 CYP1A2 CYP1B1 CYP2C19 CYP2C8 CYP2C9 CYP2J2 CYP2U1 CYP4A11 CYP4A22 CYP4B1 CYP4F11 CYP4F2 CYP4F22 CYP4F3 CYP4F8 CYP8B1 D2HGDH DBI DECR1 DECR2 DHCR24 DLD DLST DPEP1 DPEP2 DPEP3 ECH1 ECHS1 ECI1 ECI2 EHHADH ELOVL1 ELOVL2 ELOVL3 ELOVL4 ELOVL5 ELOVL6 ELOVL7 ENO2 ENO3 EPHX1 EPHX2 ERP29 ETFDH FAAH FAAH2 FABP1 FABP2 FADS1 FASN FH FMO1 G0S2 GABARAPL1 GAD2 GAPDHS GCDH GGT1 GGT5 GLUL GPD1 GPD2 GPX1 GPX2 GPX4 GRHPR GSTZ1 H2AZ1 HACD1 HACD2 HACD3 HACD4 HACL1 HADH HADHA HADHB HAO2 HCCS HIBCH HMGCL HMGCS1 HMGCS2 HPGD HPGDS HSD17B10 HSD17B11 HSD17B12 HSD17B3 HSD17B4 HSD17B7 HSD17B8 HSDL2 HSP90AA1 HSPH1 HTD2 IDH1 IDH3B IDH3G IDI1 IL4I1 INMT KMT5A LDHA LGALS1 LTA4H LTC4S MAOA MAPKAPK2 MCAT MCEE MDH1 MDH2 ME1 MECR METAP1 MGLL MID1IP1 MIF MIX23 MLYCD MMAA MMUT MORC2 NBN NCAPH2 NDUFAB1 NSDHL NTHL1 NUDT19 NUDT7 ODC1 OLAH OSTC PCBD1 PCCA PCCB PCTP PDHA1 PDHB PECR PHYH PLA2G4A PON1 PON2 PON3 PPARA PPARD PPT1 PPT2 PRDX6 PRKAA2 PRKAB2 PRKAG2 PRXL2B PSME1 PTGDS PTGES PTGES2 PTGES3 PTGIS PTGR1 PTGR2 PTGS1 PTGS2 PTPRG PTS RAP1GDS1 RDH11 RDH16 REEP6 RETSAT RXRA S100A10 SCD SCD5 SCP2 SDHA SDHC SDHD SERINC1 SLC22A5 SLC25A1 SLC25A17 SLC25A20 SLC27A2 SLC27A3 SMS SUCLA2 SUCLG1 SUCLG2 TBXAS1 TDO2 TECR TECRL THEM4 THEM5 THRSP TP53INP2 UBE2L6 UGDH UROD UROS VNN1 YWHAH
